Paper: PMC6381153
Source: Rummagene, which extracts columns of genes from supplementary tables. Genes are given as human symbols even where the study used another organism, and not in the table's order.

Column: 41598_2019_Article_38667.nxml--Super_family
Genes (9): ABCC2, ABCC4, SLC22A1, SLC22A2, SLC22A3, SLC22A4, SLC22A5, SLC22A6, SLC31A1
